Paper: PMC8365002
Source: Rummagene, which extracts columns of genes from supplementary tables. Genes are given as human symbols even where the study used another organism, and not in the table's order.

Column: TCA-12-2247-s002.docx-0-Gene
Caption: purified and analyzed with qPCR using primers against the relevant targets listed in Table **S1**  TABLE S1 Primer for ChIP‐seq assay  Click here for additional data file
Genes (6): DNMT1 FOXM1 GLI1 HDAC1 MYC SETDB1
